Paper: PMC11768664
Source: Rummagene, which extracts columns of genes from supplementary tables. Genes are given as human symbols even where the study used another organism, and not in the table's order.

Column: viruses-17-00055.nxml-Table_2-SYMBOL
Genes (15): STAG1 CDC6 SMC3 GSK3B E2F5 SKP2 CDKN1B STAG2 ZBTB17 E2F4 ORC1 PLK1 SMAD4 CDC20 ATM
